Paper: PMC6165571
Gene lists read by software from the paper's tables and supplementary files (Rummagene). Names were converted to human gene symbols, whatever the organism studied; row order is not kept.

Column: sensors-18-03160.nxml--Dimension; sensors-18-03160.nxml--Unnamed_0
Caption: unlicensed spectrum management for IoT/Wi-Fi. Moreover, it points out open challenges for future developments. **Table 5**  NovaGenesis DSM for IoT/Wi-Fi. D1— Dynamic spectrum management with cognitive radio; D2—Secure exchange of control data via trustable services; D3—Named-control-data access and routing; D4—Software-defined control and operation; D5—Dynamic composition of control services; D6—Improved naming and name resolution for IoT; D7—Identifier/locator splitting for architecture entities; D8—Contract-based control planeD1D2D3D4D5D6D7D8
Genes (5): UBA7 MAB21L3 DIO3 ACKR2 DIO2
